Source: Rummagene, which extracts columns of genes from supplementary tables. Genes are given as human symbols even where the study used another organism, and not in the table's order.

Genes (6): IMPDH1 PDCD2 RHO RP1 RP2 RP9
Column: jmb-33-4-500.nxml--Primer_name
Caption: Random primers used for RAPD in this study are shown in **Table 3**  Primers for random amplified polymorphic DNA analysisRP1RP2RP3RP4RP5RP6RP7RP8RP9RP10

Paper: PMC10164723
